Paper: PMC4629889
Gene lists read by software from the paper's tables and supplementary files (Rummagene). Names were converted to human gene symbols, whatever the organism studied; row order is not kept.

Column: pone.0141570.s001.xlsx-Lung_qPCR_4W_CS_exp-Unnamed_22
Caption: Raw data of qPCR, ELISA and histology.(XLSX)  Click here for additional data file
Genes (5): TNF CCL2 HPRT1 CCL20 CXCL1
